Paper: PMC5603408
Source: Rummagene, which extracts columns of genes from supplementary tables. Genes are given as human symbols even where the study used another organism, and not in the table's order.

Column: v1.xml-Table_3-Gene
Genes (5): OTOGL, PLCB4, SCEL, THSD4, WWOX
